Paper: PMC6965135 (part 1 of 2)
Gene lists read by software from the paper's tables and supplementary files (Rummagene). Names were converted to human gene symbols, whatever the organism studied; row order is not kept.

Column: 41467_2019_13915_MOESM4_ESM.xlsx-Tumor_1-Annovar_Gene
Caption: Seven primary tumour regions from each of four GOAs (Fig. **1**)  Supplementary Data 1
Genes (1761): ABAT, ABCA12, ABCA3, ABCA4, ABCA5, ABCA7, ABCA8, ABCC5, ABCC8, ABCE1, ABCF2, ABHD11, ABHD8, ABTB1, ABTB2, ABTB3, ACACB, ACAD10, ACADSB, ACAN, ACAT1, ACIN1, ACKR5, ACOX2, ACSM5, ACTG2, ACTL7B, ACTN1, ACTN2, ACTR1B, ACTR3B, ACVR2A, ADAM2, ADAM23, ADAM30, ADAMTS1, ADAMTS10, ADAMTS14, ADAMTS2, ADARB2, ADCY3, ADCY4, ADGRA2, ADGRB1, ADGRB2, ADGRG1, ADRA1B, ADRM1, AEBP1, AGAP1, AGFG2, AGK, AGO2, AGRN, AHCYL1, AHDC1, AHRR, AJM1, AK5, AKAP6, AKAP9, AKR1B1, AKR7A2, ALDH16A1, ALDH1L1, ALG2, ALK, ALMS1, ALOX15B, ALPK3, ALS2, AMBRA1, AMDHD1, AMN1, AMPD2, AMPH, AMY2B, ANAPC2, ANAPC4, ANAPC7, ANK2, ANK3, ANKAR, ANKRD11, ANKRD13B, ANKRD31, ANKRD33, ANKRD33B, ANKRD42, ANKRD44, ANLN, ANO1, ANO10, ANO8, ANO9, ANTXR2, ANXA6, ANXA7, AP1S1, AP3D1, AP4E1, AP5B1, AP5Z1, APBA1, APC, APC2, APOB, APOBEC3D, APP, AQP1, AREL1, ARHGAP1, ARHGAP20, ARHGAP23, ARHGAP30, ARHGAP35, ARHGAP39, ARHGAP45, ARHGEF28, ARHGEF33, ARHGEF4, ARHGEF40, ARID1B, ARID3A, ARID4A, ARMC5, ARRDC2, ARVCF, ASAP2, ASAP3, ASIC4, ASPG, ASPH, ASPM, ASTN2, ASXL1, ATG101, ATG7, ATG9A, ATL2, ATOH1, ATOSA, ATOSB, ATP10D, ATP1A3, ATP2A2, ATP2C2, ATXN7, AXDND1, B3GAT1, B3GNT4, BACC1, BACH2, BAIAP2L2, BAIAP3, BAX, BCAR1, BCAR3, BCAS3, BCDIN3D, BCL11B, BCL2L2-PABPN1, BCL6, BCL9L, BDP1, BEAN1, BEND4, BHLHE41, BICC1, BICD1, BICDL1, BICRA, BLOC1S3, BLTP1, BLTP3A, BMP6, BMPR1B, BNC2, BOC, BORA, BPIFB2, BPIFB4, BPTF, BRAT1, BRD10, BRINP1, BRMS1L, BSND, BTAF1, BTBD7, BTBD9, BTLA, BTN3A1, BTNL8, C10orf53, C10orf71, C12orf76, C16orf54, C16orf89, C1QC, C1QL4, C1QTNF5, C1orf116, C1orf94, C20orf173, C2CD2, C3, C6orf141, CACNA1B, CACNA1E, CACNA1H, CACNA2D2, CACNA2D4, CACNB2, CACNG7, CACTIN, CADM2, CADPS2, CALB1, CALHM1, CALHM2, CALML5, CALN1, CAMSAP1, CAMTA2, CAP2, CAPN11, CAPN14, CAPN15, CAPRIN1, CAPRIN2, CARD14, CARMIL1, CARNMT1, CARS1, CASC3, CASKIN1, CASP5, CASTOR1, CATIP, CBFA2T3, CBFB, CBLB, CBX2, CCDC141, CCDC150, CCDC154, CCDC166, CCDC180, CCDC188, CCDC28A, CCDC40, CCDC7, CCDC73, CCDC80, CCDC82, CCDC9, CCKAR, CCL22, CCM2L, CCN6, CCND3, CCNO, CCNP, CCS, CD109, CD200R1L, CD300LB, CD96, CDAN1, CDC42BPB, CDC45, CDC50B, CDCA5, CDCP2, CDH23, CDH4, CDH6, CDH7, CDK10, CDKL4, CDO1, CEBPZ, CELF5, CELSR2, CELSR3, CENPH, CENPQ, CENPS-CORT, CEP112, CEP162, CEP295, CEP350, CES4A, CETP, CFAP141, CFAP206, CFAP299, CFAP46, CFAP92, CFHR5, CFI, CFTR, CGNL1, CHD1, CHD4, CHERP, CHRD, CHRNA9, CHRNB1, CHRNB2, CHRNG, CIC, CILP2, CIMAP2, CLINT1, CLN5, CLPB, CLSPN, CLSTN3, CLTCL1, CLVS1, CNNM4, CNOT10, CNTN1, CNTNAP1, CNTNAP2, COBL, COBLL1, COL11A1, COL15A1, COL20A1, COL2A1, COL4A1, COL5A1, COL6A2, COL9A1, COMMD3, COP1, COPS4, COQ4, CORO1B, CORO7-PAM16, CP, CPA2, CPAMD8, CPAP, CPEB4, CPED1, CPNE8, CPT2, CRACD, CRACDL, CRACR2B, CREB3L4, CREBBP, CREBZF, CRISP1, CRLF1, CRNN, CRTC1, CRY1, CSAD, CSF2RB, CSF3, CSK, CSMD1, CSTF1, CTNNA2, CTNNBL1, CTNND2, CTSA, CUL7, CUX1, CUX2, CWC27, CYB5R3, CYP26B1, CYP27B1, CYP27C1, CYP2D6, CYP4F3, DAAM1, DBH, DCHS1, DCT, DCTN1, DDIAS, DDX10, DDX27, DEFB127, DEFB132, DENND3, DENND6B, DEPDC1, DEPDC5, DGCR2, DGKB, DGKG, DGKH, DHTKD1, DHX35, DIAPH1, DIDO1, DKK3, DLG4, DLG5, DLGAP2, DLL3, DMTF1, DMWD, DMXL1, DMXL2, DNAAF5, DNAH10, DNAH14, DNAH5, DNAJC18, DNAJC2, DNAJC3, DNHD1, DNMBP, DOCK3, DOCK6, DOK1, DOK6, DOP1A, DOP1B, DOT1L, DPAGT1, DPP4, DRC5, DRGX, DSC3, DSCAML1, DSP, DST, DUS3L, DYNC1H1, DYNC2H1, DYNC2I2, DZANK1, E4F1, EBF1, EDEM3, EDRF1, EEF1AKMT2, EEF2, EFCAB13, EFCAB6, EGFR, EHD2, EHD4, EHF, EHMT1, EIF1AD, EIF3A, EIF4A2, ELL2, ELL3, ELOA, ELOVL4, EME1, EMILIN1, EMILIN3, EML6, ENPEP, EP400, EPB41L3, EPC2, EPHA1, EPHA4, EPHB1, EPHB3, EPHX1, EPN3, EPRS1, EPS8L1, ERBIN, ERC1, ERCC1, ERFE, ERG, ERGIC3, ERICH3, ERMARD, ERN2, ERVFRD-1, ESRRA, ESYT1, EVA1B, EVA1C, EVC2, EVX1, EXOC6B, EYA4, F2RL1, F5, FADS3, FADS6, FAHD1, FAM110A, FAM110B, FAM13B, FAM13C, FAM169A, FAM181A, FAM193A, FAM20C, FAM217A, FAM221A, FAM222A, FAM8A1, FANCM, FARS2, FASN, FASTKD5, FAT1, FAT3, FAT4, FBLN2, FBLN7, FBN3, FBRS, FBXL15, FBXL19, FBXL22, FBXO3, FBXO30, FBXO33, FBXO47, FBXW11, FBXW8, FCER2, FCN3, FCRL1, FCRL2, FERMT1, FGD2, FGD5, FHIP1B, FIZ1, FKBP6, FLCN, FLG, FLII, FLNC, FLRT1, FLRT2, FLT3LG, FMN2, FNDC8, FOXG1, FOXH1, FOXN2, FRAS1, FREM1, FREM2, FRMD4A, FRS3, FRY, FSCB, FSCN2, FSHR, FSIP2, FSTL5, FUT4, FUT8, G2E3, GABRD, GAD1, GAD2, GAK, GAL3ST3, GAL3ST4, GALK1, GALNT2, GALNT5, GALNT9, GALNTL6, GAMT, GARIN1B, GARIN5B, GAS6, GATA3, GBE1, GCC2, GCN1, GET4, GGNBP2, GHSR, GIGYF1, GIGYF2, GJA4, GJB4, GKN2, GLCCI1, GLDC, GLG1, GLI3, GLIPR1L1, GLIS1, GLT8D2, GMPPB, GMPR, GMPS, GNAT1, GNG4, GNL3, GOLGB1, GPC1, GPR152, GPR179, GPR18, GPR20, GPR25, GPR68, GPRC5B, GPRC5C, GPRC5D, GPRIN1, GPSM1, GREB1L, GRIK2, GRIN2A, GRIN3B, GRIP1, GRK2, GRK7, GRM1, GRM2, GRM5, GSPT1, GSTA1, GTF2E1, GTF2IRD2, GTPBP2, GTSE1, GUF1, GZF1, H1-10, H1-4, H1-7, HAS1, HCN3, HCN4, HDAC2, HDGFL1, HEATR1, HEATR5B, HECTD1, HECTD3, HECTD4, HECW2, HEG1, HELB, HELZ2, HERC1, HERC2, HEXD, HEYL, HGS, HHIP, HIC2, HIF3A, HIP1R, HIRIP3, HIVEP1, HMCN1, HMG20B, HMGCL, HNF1A, HNRNPH1, HNRNPM, HOXA2, HOXB13, HOXB3, HOXC12, HOXD1, HOXD10, HOXD9, HPS3, HPS6, HRH4, HS3ST4, HS6ST1, HSD17B13, HSF4, HSPA5, HSPB1, HSPG2, HTR5A, HTRA2, HTRA3, ICAM3, IFFO1, IFI6, IFITM1, IFT140, IFT172, IFT88, IGF2R, IL11, IL11RA, IL17B, IL1A, IL33R, IL36A, IL36R, ILDR2, ILF3, INF2, INPP5F, INPP5J, INTS1, INTS3, INTS6, IRF2BP1, IRF2BP2, IRGC, IRS2, IRX1, IRX3, ISL1, ITGA2B, ITGA3, ITGA4, ITGB2, ITGB4, ITIH1, ITIH3, ITIH5, ITPRID1, ITPRID2, ITSN1, JADE1, JAK3, JAML, JMJD4, JPH4, JRKL, JUNB, KANK4, KATNB1, KCNB2, KCND2, KCNG1, KCNH2, KCNH3, KCNH5, KCNH8, KCNJ5, KCNK3, KCNMA1, KCNV2, KCTD1, KCTD19, KCTD20, KCTD8, KDF1, KDM1A, KDM3A, KDM3B, KDM4C, KDM6B, KDR, KIAA1614, KIAA1958, KIF14, KIF17, KIF1B, KIF26A, KIF26B, KIF2A, KIF2B, KIF6, KIF7, KIRREL1, KLHDC4, KLHL1, KLHL21, KLHL29, KLHL5, KLK4, KMT2A, KMT2B, KMT2C, KMT2D, KNL1, KPNA3, KREMEN1, KRT1, KRT16, KRT33B, KRT38, KRT73, KRT76, KY, LANCL2, LAP3, LARP6, LARP7, LAT, LCP1, LCP2, LENG1, LETM1, LFNG, LGALS12, LHX1, LILRB2, LINGO1, LIPG, LIPH, LMNTD2, LMTK1, LMTK3, LMX1A, LONP2, LOXL2, LPL, LPP, LRAT, LRIF1, LRIG3, LRP1, LRP2, LRP6, LRPPRC, LRRC34, LRRC36, LRRC41, LRRC43, LRRC56, LRRC74A, LRRIQ1, LRRK1, LRTM3, LTBP1, LTBP2, LTBP3, LVRN, LY9, LYST, LZTS1, MACROD1, MAG, MAGI3, MALRD1, MAMDC4, MAML1, MAN1B1, MAN2A2, MAN2B1, MANSC4, MAP1A, MAP1S, MAP2, MAP4K2, MAP4K4, MAPK3, MARVELD3, MAST3, MB21D2, MBD4, MBD6, MCAM, MCC, MCM3AP, MCOLN3, MCPH1, MCRS1, MDGA2, ME3, MED15, MED24, MED26, MEF2A, MEGF10, MEGF8, MEI1, MEIOC, METTL14, MEX3D, MFSD1, MFSD12, MFSD2A, MGA, MGAM2, MGAT4C, MIA2, MIB1, MICALL2, MIDN, MIEF2, MIGA1, MIS18BP1, MISO1, MKI67, MKRN3, MLH1, MLXIP, MMP17, MMP28, MMP8, MNS1, MOB2, MOCS3, MORN1, MOV10L1, MPP3, MRC2, MRM2, MROH8, MROH9, MRPL2, MRPL4, MRPL46, MSH3, MSTN, MTCL2, MTHFD1, MTHFSD, MTR, MTSS1, MUC16, MUC4, MUC5B, MXD3, MYADML2, MYH6, MYH7B, MYH8, MYL4, MYO15A, MYO16, MYO18A, MYO1A, MYO1D, MYO1E, MYO1F, MYO7B, MYO9B, MYOF, MYOM1, MYRF, MYRFL, N4BP3, NAALADL2, NACAD, NACC1, NADK2, NAGLU, NANOS1, NANOS2, NBAS, NBEA, NBEAL2, NBR1, NCAN, NCAPD3, NCF4, NCOA3, NCOA6, NCOR2, NDRG2, NDST2, NECTIN3, NEDD4, NEIL3, NEK1, NEK10, NEK9, NELL2, NEMF, NEURL1, NEURL3, NEURL4, NEUROG1, NF2, NFATC1, NFYC, NHERF4, NHLRC1, NID1, NID2, NIPBL, NISCH, NKAPL, NKX2-2, NLK, NLRC3, NLRP7, NME5, NMRK1, NMRK2, NOC3L, NOL4, NOL6, NOL8, NOLC1, NOP58, NOX4, NPEPPS, NPHS2, NPM3, NPR3, NPTX2, NR2F1, NRDC, NRF1, NRG2, NRG3, NRXN1, NRXN2, NSUN2, NSUN3, NSUN5, NT5C1B, NT5E, NTN3, NUCKS1, NUDT16L1, NUDT2, NUDT6, NXN, NYAP1, OASL, OBSCN, OBSL1, OGDH, OLFM3, OLFML2A, OPLAH, OR10G4, OR10K2, OR10S1, OR11H6, OR1C1, OR2F1, OR2L8, OR2T12, OR2T33, OR2T4, OR52W1, OR5F1, OR5H14, OR5M11, OR6C75, OR7D2, OR8A1, OR8B4, OSBPL10, OSBPL1A, OSBPL5, OSBPL7, OSCAR, OSGEPL1, OTOGL, OTUD4, OTULIN, OXLD1, P2RY1, PABPC1, PACSIN1, PACSIN2, PALD1, PALM, PALM3, PANX2, PAPLN, PAPPA2, PAQR4, PARD6G, PARP15, PBK, PBRM1, PC, PCDH17, PCDH8, PCDHA1, PCDHA11, PCDHA2, PCDHA9, PCDHB14, PCDHGA12, PCDHGA5, PCDHGB7, PCLO, PCNT, PCNX1, PCNX2, PCSK4, PCSK5, PCSK9, PDAP1, PDCD4, PDE3A, PDE7A, PDGFRA, PDHA2, PDZD2, PDZRN4, PEAR1, PEG10, PEG3, PER1, PEX6, PGBD1, PGGHG, PGS1, PHF21B, PHF3, PHLDB2, PIEZO2, PIGK, PIGR, PIGW, PIGZ, PIK3R3, PIKFYVE, PILRA, PIP5K1C, PITPNM2, PITRM1, PITX2, PIWIL3, PKD1, PKD1L1, PKD1L2, PKD2, PKDREJ, PKMYT1, PKN2, PKP2, PKP4, PLA2G10, PLA2G4D, PLAA, PLAG1, PLAGL2, PLAT, PLCD4, PLCH2, PLD3, PLEC, PLEKHA5, PLEKHA6, PLEKHG1, PLEKHG2, PLEKHG5, PLEKHG7, PLEKHM2, PLEKHO2, PLPPR2, PLSCR4, PLXNC1, PLXND1, PMEL, PMFBP1, PMS1, PNMA8A, PNPLA1, POC1B, PODNL1, POFUT1, POGK, POGZ, POLH, POLR1F, POLR2A, POLR2E, POLRMT, POMC, POMGNT1, POMT2, POP1, POR, POU2F1, PPFIA2, PPFIA4, PPL, PPP1CA, PPP1R13B, PPP1R13L, PPP1R3D, PPP2R3A, PPP2R5A, PPP6R2, PRAG1, PRAME, PRDM1, PRDM15, PRDM2, PREX1, PREX2, PRKCD, PRKCG, PRKD3, PRLHR, PROCA1, PROKR2, PROX1, PRPF40A, PRPF6, PRPF8, PRR14, PRR14L, PRR16, PRR19, PRR22, PRR23A, PRR27, PRRC2B, PRRT2, PRSS23, PRSS41, PRSS56, PRUNE1, PRUNE2, PSG3, PSG4, PSMD11, PTAFR, PTCHD3, PTDSS2, PTGER2, PTH1R, PTPN1, PTPN5, PTPN6, PTPRD, PTPRO, PTPRS, PTPRZ1, PTTG1IP, PUS7, PVR, PXDN, PXMP2, QSER1, R3HDM1, RAB32, RAB33B, RAB37, RAB3A, RAB3GAP2, RABGAP1L, RACK1, RAD54L, RAD9A, RAI1, RAPGEF1, RARG, RARS2, RASEF, RASGRF2, RASSF1, RASSF4, RAX, RB1CC1, RBM12, RBM24, RBM26, RBM27, RBM28, RBM4, RBM43, RBM45, RBM47, RBM4B, RBM5, RBMXL2, RC3H2, RECQL, REG1A, REM1, REV3L, REXO1, RGS3, RGSL1, RHPN2, RIC1, RINL, RIPK4, RIPOR3, RIT2, RMND5A, RNF149, RNF150, RNF213, RNF217, RNF31, RNF44, ROBO4, ROCK2, ROM1, RPL26L1, RPRD2, RPS10-NUDT3, RPS24, RPS6KA4, RPS6KB2, RRP1B, RSPH14, RSRC1, RTL1, RTN2, RTN4, RTP2, RUFY2, RUNDC1, RXRA, RYR1, RYR2, S1PR3, SAC3D1, SACK1D, SACS, SALL1, SAMD15, SAMD3, SAMSN1, SAP130, SASH1, SASS6, SBNO1, SCAF1, SCAF11, SCAP, SCAPER, SCARF2, SCIN, SCN10A, SCN4A, SCNN1D, SCRIB, SEC16B, SEC23B, SELL, SEMA3F, SEMA4F, SEMA4G, SEMA5A, SEMA6C, SEMA7A, SENP5, SERAC1, SERPINA1, SERPINF2, SESN1, SETD1B, SETDB2, SEZ6, SEZ6L, SF3B4, SFTPB, SFTPC, SGK3, SH3BP4, SH3TC2, SHANK1, SHISA6, SHISAL1, SI, SIAH1, SIGIRR, SIGLEC8, SIK1, SIK3, SIM1, SIPA1, SIPA1L2, SLAMF1, SLC12A1, SLC13A2, SLC17A4, SLC17A5, SLC1A1, SLC1A5, SLC22A8, SLC23A1, SLC25A19, SLC25A21, SLC25A42, SLC25A45, SLC26A1, SLC27A1, SLC27A6, SLC34A1, SLC38A6, SLC38A7, SLC3A2, SLC45A3, SLC49A3, SLC52A2, SLC6A5, SLC71A1, SLC7A2, SLC8A2, SLC9A5, SLC9B2, SLCO1B1, SLCO2A1, SLCO4A1, SLCO4C1, SLCO5A1, SLF1, SLITRK3, SMAD7, SMARCA2, SMARCAD1, SMARCAL1, SMC1B, SMC2, SMC6, SMIM23, SMOX, SMPD4, SMURF2, SMYD1, SNAP91, SNCAIP, SND1, SNED1, SNRNP35, SNX25, SNX33, SNX9, SOBP, SOD3, SORBS2, SOS1, SOX10, SOX9, SP9, SPATA13, SPATA31C1, SPATA31D1, SPATA31E1, SPATA31G1, SPEF2, SPEM2, SPINK5, SPIRE2, SPMIP8, SPRR3, SPTA1, SRCAP, SRCIN1, SREBF1, SREK1IP1, SRFBP1, SRGAP3, SRPK2, SRRM2, SRRT, SRXN1, ST3GAL6, ST8SIA1, STAB2, STAC2, STAP2, STARD9, STIMATE-MUSTN1, STK11IP, STK39, STK40, STRN4, SUFU, SULF2, SUV39H2, SVIL, SYCE1, SYN3, SYNC, SYNDIG1, SYNE1, SYNJ2, SYNPO, SYNPO2, SYNRG, SYT15, SYT9, TAC4, TACR2, TAF10, TAF1B, TARS3, TBATA, TBC1D15, TBC1D30, TBC1D31, TBC1D32, TBC1D8, TBC1D9, TBKBP1, TCERG1, TCERG1L, TCF21, TCHHL1, TCTN2, TDP1, TDRD10, TDRD15, TDRD3, TEDC1, TEKT2, TENM2, TENT5B, TEP1, TET3, TEX15, TEX29, TEX55, TFRC, TGFBI, TGFBR2, TGFBRAP1, TGM3, TGM5, TH, THADA, THBS1, THEM4, THNSL1, TIAM1, TIMELESS, TINAG, TJP2, TLL2, TLR3, TMC3, TMCC2, TMEM109, TMEM11, TMEM115, TMEM119, TMEM245, TMEM247, TMEM45A, TMEM63B, TMEM81, TMEM8B, TMEM97, TMPO, TMPRSS2, TMPRSS5, TMX4, TNFRSF19, TNFRSF6B, TNFSF11, TNIK, TNK2, TNPO3, TNRC6B, TNS1, TOB2, TOP2A, TOP3B, TOPAZ1, TOPBP1, TOX, TOX2, TP53, TP73, TPMT, TPO, TPR, TRAPPC12, TRAPPC6A, TRAPPC6B, TRIB1, TRIM17, TRIM23, TRIM25, TRIM32, TRIM35, TRIM45, TRIM46, TRIML2, TRIO, TRIP12, TRMT11, TRPC3, TRPC6, TRPC7, TRPM3, TRPM4, TRPM5, TSC22D1, TSG101, TSHZ3, TSKS, TSLIG2, TSPAN19, TSPOAP1, TTBK1, TTC17, TTC23, TTC3, TTC39A, TTC6, TTLL12, TTN, TTPA, TUBB4A, TUBGCP6, TULP2, TULP4, TVP23A, TYW2, TYW3, U2SURP, UACA, UBA7, UBAP2L, UBE2O, UBFD1, UBN1, UBR1, UGGT2, UGT1A8, UNC13A, UNC13D, UNC45B, UNC79, UPF3A, UPK1A, UROD, UROS, USH2A, USHBP1, USP13, USP24, USP28, USP31, USP34, USP35, USP40, USP54, USP7, USPL1, UTP20, VCAN, VCPIP1, VCPKMT, VDR, VEZT, VGLL4, VILL, VIM, VIRMA, VMA12, VPS13A, VPS18, VPS45, VRTN, VTN, VWA5B2, VWDE, WDR1, WDR11, WDR64, WDR86, WDR90, WDTC1, WFIKKN2, WIPF1, WNT10B, WNT16, WNT3, WNT7B, WNT9A, WWP2, XCR1, XPC, XRCC5, ZAP70, ZBP1, ZBTB20, ZBTB45, ZBTB7C, ZC3H18, ZC3H3, ZC3H4, ZC3H6, ZC3H7B, ZCCHC2, ZCCHC8, ZDHHC13, ZDHHC17, ZFHX3, ZFHX4, ZFP37, ZFP64, ZFP69, ZFPM1, ZFPM2, ZFYVE19, ZGRF1, ZIK1, ZMIZ1, ZNF107, ZNF133, ZNF197, ZNF202, ZNF226, ZNF236, ZNF266, ZNF282, ZNF316, ZNF341, ZNF343, ZNF354B, ZNF354C, ZNF365, ZNF382, ZNF383, ZNF398, ZNF433, ZNF462, ZNF469, ZNF473, ZNF513, ZNF517, ZNF524, ZNF528, ZNF541, ZNF579, ZNF581, ZNF585A, ZNF598, ZNF608, ZNF619, ZNF644, ZNF648, ZNF653, ZNF677, ZNF678, ZNF687, ZNF692, ZNF7, ZNF700, ZNF709, ZNF713, ZNF750, ZNF780B, ZNF782, ZNF786, ZNF800, ZNF804B, ZNF831, ZNF845, ZNF865, ZNF879, ZNFX1, ZRANB1, ZSCAN10, ZSWIM6, ZSWIM9

Column: 41467_2019_13915_MOESM4_ESM.xlsx-Tumor_2-Annovar_Gene
Caption: Seven primary tumour regions from each of four GOAs (Fig. **1**)  Supplementary Data 1
Genes (2104): AACS, AADAT, AAGAB, AARD, AASDH, ABCA1, ABCA10, ABCA12, ABCA7, ABCA8, ABCB1, ABCB4, ABCC11, ABCC12, ABCC5, ABCF2, ABHD14A-ACY1, ABI1, ABLIM3, ABRACL, ABTB3, ACACA, ACAN, ACAP1, ACD, ACHE, ACMSD, ACOX3, ACP4, ACRBP, ACSM5, ACSS2, ACTB, ACTL7A, ACVR1B, ACVR2A, ADAM19, ADAM28, ADAM30, ADAM32, ADAMDEC1, ADAMTS1, ADAMTS13, ADAMTS15, ADAMTS18, ADAMTS2, ADAMTS9, ADAMTSL1, ADAMTSL4, ADARB1, ADCK5, ADCY9, ADD3, ADGB, ADGRA2, ADGRB1, ADGRD1, ADGRE2, ADGRL3, ADGRV1, ADM5, ADPGK, ADRA1A, ADRA1D, ADRB1, AEBP1, AFF3, AFG2A, AGAP1, AGBL2, AGK, AGO4, AGRN, AHDC1, AHI1, AHNAK, AHNAK2, AIRE, AIRIM, AKAP12, AKAP13, AKAP8L, AKR1A1, ALDH1A1, ALDH3A1, ALDH9A1, ALG10, ALG10B, ALG12, ALKBH8, ALLC, AMIGO3, AMOTL2, ANK2, ANKIB1, ANKK1, ANKRD13B, ANKRD13D, ANKRD16, ANKRD31, ANKRD36, ANKRD50, ANKRD9, ANLN, AOC1, AP1M1, AP3B2, AP4B1, AP4M1, APBA1, APC2, APOE, APOL6, AQP10, ARAP3, ARFGEF1, ARHGAP22, ARHGAP23, ARHGAP30, ARHGAP33, ARHGAP39, ARHGEF10, ARHGEF12, ARHGEF18, ARHGEF26, ARID1A, ARID4B, ARMC8, ARMH2, ASB16, ASB4, ASCC3, ASCL4, ASF1B, ASH2L, ASIC4, ASPH, ASTE1, ASTN2, ASXL1, ATF4, ATG16L1, ATG2A, ATG9A, ATOSA, ATP10A, ATP10D, ATP13A2, ATP1A1, ATP1B3, ATP2A1, ATP2B2, ATP5MF, ATP6V1A, ATP6V1E2, ATP6V1H, ATP8B3, ATR, ATRNL1, AVPR1B, AXL, B2M, B3GLCT, B9D1, BANP, BARD1, BARHL2, BBS1, BBX, BCKDK, BCL6B, BCL9, BCO2, BCS1L, BDP1, BECN2, BEGAIN, BEND5, BHLHA15, BID, BIVM-ERCC5, BLOC1S6, BMI1, BMP1, BNC1, BPIFB4, BRAP, BRME1, BRSK2, BTBD7, C10orf120, C11orf87, C12orf42, C14orf180, C14orf39, C19orf12, C19orf47, C19orf84, C1QTNF5, C1orf94, C20orf96, C2orf42, C3, C5orf22, C8orf34, C8orf89, CA5A, CACNA1A, CACNA1B, CACNA1E, CACNA1G, CACNA1H, CACNA1I, CACNG3, CAD, CADPS2, CALCB, CALHM6, CAMK1D, CAMKK2, CAMSAP2, CAMTA1, CAPN1, CAPN10, CAPN9, CAPS, CARD9, CARMIL1, CASC3, CASKIN1, CASP8, CASP8AP2, CASR, CASZ1, CATSPERT, CBARP, CBFA2T3, CBLB, CBLN2, CCDC112, CCDC13, CCDC136, CCDC146, CCDC154, CCDC157, CCDC188, CCDC30, CCDC40, CCDC43, CCDC60, CCDC63, CCDC87, CCDC92, CCDC97, CCL23, CCM2, CCN6, CCND3, CCNK, CCNL1, CCNL2, CCNP, CCSER1, CCT2, CCT8L2, CD1E, CD200, CD28, CD8A, CDC14A, CDC34, CDC42BPB, CDC42BPG, CDC42EP4, CDC50B, CDC5L, CDC7, CDCA7, CDH11, CDH15, CDH18, CDH2, CDH22, CDH23, CDH24, CDH5, CDH7, CDH9, CDHR2, CDIP1, CDK11A, CDK15, CDK17, CDK2, CDK3, CDK5R2, CDK5RAP2, CDK8, CDK9, CDKN2A, CDON, CEACAM3, CELA1, CELSR1, CELSR3, CENPF, CENPN, CENPS-CORT, CEP295, CEP57, CEPT1, CERK, CES4A, CETN1, CFAP221, CFAP65, CGNL1, CHAT, CHD1L, CHD2, CHD5, CHD6, CHD7, CHMP6, CHRAC1, CHRNA2, CHRNA5, CHST12, CHST15, CHST3, CHST6, CHSY1, CIAO1, CILP, CIMAP1B, CITED4, CKMT2, CLASP1, CLCA4, CLEC3B, CLINT1, CLOCK, CLPSL2, CMTM5, CMYA5, CNIH1, CNMD, CNOT12, CNOT2, CNPPD1, CNTN4, CNTN5, CNTRL, CNTROB, COBLL1, COL13A1, COL18A1, COL1A1, COL21A1, COL22A1, COL27A1, COL3A1, COL4A2, COL4A3, COL5A1, COL7A1, COL9A2, COLGALT2, COMMD9, COMTD1, COP1, COQ7, CPD, CPEB2, CPN2, CPNE8, CPQ, CRABP2, CREB3, CREBBP, CRELD2, CRMP1, CRTC1, CRYBG2, CSF1R, CSMD3, CSPG5, CSTF3, CTLA4, CTNNA1, CTNNA2, CTRL, CTSB, CTSG, CTTN, CTTNBP2, CTU1, CUEDC2, CUL3, CUL9, CUX1, CWF19L2, CXCL8, CYB5R3, CYB5R4, CYP17A1, CYP26A1, CYP2C18, CYP2S1, CYP3A43, CYP4Z1, CYP51A1, CYP7A1, CYP7B1, CYREN, CYTH2, DAAM2, DARS1, DBX2, DCAF17, DCBLD2, DCHS1, DCK, DCLRE1A, DCST2, DCT, DDI1, DDN, DDX1, DEDD, DENND1B, DENND2A, DENND4B, DENND4C, DENND6B, DEPTOR, DES, DGCR6L, DGKG, DHODH, DHRS3, DHX36, DHX57, DHX58, DHX8, DICER1, DIP2B, DIP2C, DIS3, DKK3, DLG1, DLGAP2, DLST, DMAC2, DMPK, DMRTA1, DMTN, DNA2, DNAAF2, DNAAF3, DNAAF4, DNAH1, DNAH17, DNAH2, DNAH3, DNAH7, DNAH8, DNAH9, DNAI3, DNAI4, DNAJB1, DNAJC13, DNAJC18, DNAJC4, DNASE2, DNHD1, DNM1L, DNMBP, DOCK1, DOCK10, DOCK4, DOCK5, DOK4, DOK7, DPF1, DPY19L3, DPYD, DRC12, DRC2, DSC2, DSCAML1, DSG2, DST, DTNB, DTX4, DTYMK, DUS2, DUSP18, DVL1, DVL3, DYNC1H1, DYNC1I2, DYNC2H1, DYRK4, DZIP1L, E2F1, ECT2L, EDC4, EDNRA, EEF1D, EEFSEC, EFCAB7, EFR3A, EGFLAM, EHHADH, EIF2AK4, EIF2B5, EIF3A, EIF3E, EIF3L, EIF4G2, ELAC2, ELAVL3, ELFN2, ELL2, ELMO3, ELP1, EMILIN3, EML2, EML4, EN2, ENO3, ENPP4, ENTREP2, EOGT, EP300, EPB41, EPB41L3, EPG5, EPHA10, EPHA2, EPHA3, EPHA8, EPHB6, EPHX2, EPHX3, EPN3, EPPK1, EPRS1, EPS8L2, EPSTI1, ERBB3, ERBB4, ERC1, ERCC1, ERICH3, ERMP1, ERN1, ERN2, ESCO1, ESR2, ESRP1, EVC, EVI5L, EVPL, EVX1, EWSR1, EXOC1, EXOSC9, EXPH5, EYA2, F5, FAAP20, FAM107A, FAM111B, FAM120B, FAM135A, FAM135B, FAM13A, FAM149A, FAM151A, FAM162A, FAM168B, FAM171A2, FAM193A, FAM193B, FAM20A, FAM20C, FAM227A, FAM234B, FAM43A, FAM50B, FAN1, FANCM, FAR2, FASTKD2, FASTKD3, FAT1, FAT2, FAT3, FBLN2, FBN3, FBRS, FBRSL1, FBXL19, FBXO30, FBXO31, FBXO33, FBXO46, FBXW12, FBXW2, FBXW7, FCGBP, FCGR3B, FCN3, FCRL5, FCSK, FER1L6, FETUB, FEZF2, FGD6, FGFR2, FHL5, FHOD3, FIGNL1, FIP1L1, FKBP2, FKBP9, FKTN, FLG, FLG2, FLII, FLRT2, FMNL1, FN1, FNDC1, FNDC3A, FNDC4, FOCAD, FOXD2, FOXE1, FOXI2, FOXJ1, FOXN2, FOXO3, FOXP2, FOXP4, FOXRED2, FREM2, FRY, FSCN1, FSCN3, FSIP2, FTSJ3, FUCA2, FUS, FZD1, FZD3, FZD7, GAA, GABPB2, GABRB2, GAD2, GAL3ST3, GALNT1, GALNT11, GALNT12, GALNT17, GALNTL5, GAREM2, GART, GAS1, GAS2L1, GAS2L2, GAS7, GCC2, GCN1, GCNT2, GDAP1, GDF5, GDF6, GEN1, GFPT1, GFRA1, GHDC, GIMAP1, GJA1, GJB7, GLCCI1, GLCE, GLI2, GLIPR1L2, GLIS3, GLRX2, GLS, GLUL, GLYR1, GMIP, GNAZ, GNPTAB, GOLGA6L2, GOLGB1, GPC2, GPC6, GPR135, GPR162, GPR176, GPR3, GPR35, GPR37L1, GPR4, GPR84, GPRIN1, GRAMD1B, GRAMD2B, GRB7, GRIA4, GRIK2, GRIN2A, GRIN2B, GRIN2C, GRK7, GRM2, GRM3, GRM6, GRP, GSDMC, GSDMD, GSE1, GTF2E1, GTF3C1, GTPBP1, GTPBP10, GTPBP2, GUCY1A1, GUCY2D, GUF1, H1-1, H2AC11, H4C13, H6PD, HAP1, HAPLN2, HAPLN3, HAS1, HAVCR1, HAVCR2, HBS1L, HCFC1R1, HCRT, HDAC1, HDAC2, HDAC5, HDAC9, HDHD3, HEATR1, HECTD3, HECTD4, HELZ2, HERC1, HERC2, HERPUD2, HES2, HGS, HIC1, HIPK1, HK1, HK2, HK3, HKDC1, HLX, HMCN1, HMX3, HOXA2, HOXD11, HOXD4, HPCAL1, HPF1, HPS1, HRC, HS3ST3A1, HS3ST6, HS6ST3, HSP90AA1, HSPA12B, HSPG2, HTR1A, HTR1B, HTT, HYDIN, HYKK, IARS1, ICE1, IFIT3, IFNAR1, IFT122, IFT140, IFT172, IFT88, IGF1, IGF2BP3, IGFALS, IGFBP4, IGSF10, IGSF11, IGSF3, IGSF5, IGSF6, IKBIP, IKZF5, IL17RB, IL22RA2, IL2RB, IL37, IL4I1, ILK, IMP4, IMPA2, INAFM1, INO80B, INSL4, INSM2, INSR, INTS10, INTS5, IPO11, IPO13, IQCN, IQGAP1, IQGAP2, IQSEC1, IQSEC3, IRAG1, IRF2, IRF7, IRS1, IRX4, ISLR2, ITGA2, ITGA2B, ITGA8, ITGAL, ITGAM, ITGB2, ITGB7, ITIH2, ITIH5, ITPKC, ITPR3, ITSN1, ITSN2, JAK1, JAK2, JARID2, JPH3, JRK, KALRN, KANK2, KAT6A, KBTBD13, KCNA4, KCNC2, KCNG1, KCNH1, KCNJ10, KCNJ18, KCNJ3, KCNK9, KCNMA1, KCNQ4, KCNT2, KCNU1, KCTD13, KCTD16, KDM2B, KDM6B, KDR, KIAA0319, KIAA0408, KICS2, KIF13B, KIF17, KIF18A, KIF1A, KIF20B, KIF21A, KIF26A, KIF26B, KIF2C, KIF5C, KIF7, KIRREL1, KL, KLC1, KLF1, KLF10, KLF3, KLF4, KLF5, KLHDC7B, KLHL14, KLHL22, KLHL25, KLHL30, KLHL5, KLHL7, KLK11, KLK13, KLK5, KLK8, KMO, KMT2A, KMT2B, KMT2C, KMT2D, KMT2E, KNTC1, KPNA3, KRT222, KRT31, KRT35, KRT38, KRT71, KRT8, KRTAP1-5, KRTAP10-7, KRTAP5-1, L2HGDH, LACTB2, LAMA1, LAMA4, LAMB1, LAMB2, LAMC1, LAMC2, LARGE2, LARP1, LARP7, LCE2A, LCLAT1, LCN10, LCT, LDB2, LDB3, LEPROTL1, LETM1, LGALS8, LHFPL5, LHX3, LHX6, LIG1, LIMCH1, LIMD1, LIMK2, LIN54, LINGO4, LIPT1, LMAN1, LMF2, LONRF2, LPA, LPAR2, LPO, LRCH1, LRCH4, LRIG2, LRP1, LRP1B, LRP2, LRP3, LRP5, LRP6, LRRC14B, LRRC32, LRRC34, LRRC41, LRRC66, LRRC7, LRRC71, LRRC8A, LRRC8B, LRRC8D, LRRK1, LRRN1, LRRN4, LRRTM3, LRSAM1, LRTM3, LTN1, LUC7L2, LURAP1L, LUZP1, LY75, LY9, LZTR1, LZTS2, LZTS3, MACF1, MADCAM1, MAF, MALRD1, MALT1, MAN1B1, MAN2A1, MAP10, MAP1B, MAP1S, MAP3K10, MAP3K11, MAP3K2, MAP3K9, MAPK15, MAPK1IP1L, MAPK4, MAPK8IP3, MAPK9, MARK2, MASP1, MAST3, MAT2B, MATN2, MAZ, MBD6, MBLAC1, MC1R, MCEE, MCF2L, MCM7, MCMBP, MCPH1, MCU, MDFIC, MDGA1, MDN1, MED15, MED16, MED24, MED25, MEGF10, MEGF8, MERTK, METTL9, MGARP, MGAT4D, MIA2, MICAL2, MICAL3, MICALL2, MIDEAS, MINDY3, MIOX, MIS18BP1, MITF, MLF2, MLH1, MLH3, MLXIP, MMEL1, MMP1, MMP16, MMP2, MNX1, MON1B, MON2, MORC1, MPEG1, MPPED1, MPRIP, MRC2, MRM3, MROH2A, MROH7, MRPL12, MRPS9, MRS2, MSH3, MSH6, MTCL2, MTCL3, MTDH, MTMR11, MTOR, MTSS1, MTUS1, MUC15, MUC16, MUC17, MUC2, MUC5B, MUC6, MVB12B, MVK, MXRA8, MYBPC1, MYBPC3, MYCBP2, MYCN, MYDGF, MYH11, MYH7B, MYH9, MYLK4, MYMK, MYO18A, MYO1A, MYO1C, MYO5C, MYO9B, MYRF, MZF1, N4BP2L2, N4BP3, NAA25, NAA35, NACAD, NAGK, NASP, NAT16, NAV1, NAV3, NBEA, NBEAL2, NBPF3, NBR1, NCBP3, NCF2, NCKAP1, NCKAP5, NCKAP5L, NCOA2, NCOA6, NCOR2, NDRG1, NDST3, NDUFA11, NECTIN4, NEFH, NEFL, NEFM, NEIL1, NEK8, NES, NEURL1B, NEURL4, NEUROD2, NF1, NF2, NFIX, NFKB1, NFXL1, NHLRC3, NHSL3, NIBAN3, NID1, NIT1, NKD1, NKIRAS2, NKPD1, NKTR, NKX2-1, NLE1, NLGN1, NLGN2, NLN, NLRC3, NLRP12, NLRP7, NLRP8, NMT1, NOC3L, NOD2, NOLC1, NOM1, NOS1, NOTCH1, NOTCH3, NOTUM, NOX4, NPAP1, NPAS2, NPEPL1, NPR1, NPY5R, NR1H4, NR2C2, NR4A2, NR4A3, NR5A1, NRAP, NRBP2, NRG1, NRG3, NRIP1, NRN1L, NRROS, NRXN2, NRXN3, NSD1, NSRP1, NTAN1, NTAQ1, NTM, NTN1, NUB1, NUFIP1, NUP153, NUP210, NUPR2, NXPH4, OBSL1, OCA2, OCSTAMP, ODAD2, ODF4, OGN, OLAH, OLFML2A, OLIG1, OLIG3, ONECUT1, OPN1SW, OR10H3, OR1D2, OR1J4, OR2A5, OR2C1, OR4C15, OR4K14, OR4K5, OR51L1, OR52A5, OR52D1, OR5AC2, OR5C1, OR5W2, OR6C68, OR6C75, OR6P1, OR8B12, OR8G5, OR9I1, OSBPL8, OSBPL9, OTOF, OTOGL, OTUD7A, OTX2, OXA1L, OXER1, P2RX2, P2RX3, P2RY2, P3H2, P4HA2, P4HTM, PADI4, PAICS, PAMR1, PANX2, PAOX, PAPPA, PAPPA2, PAQR7, PARP15, PARP9, PARVB, PASK, PATJ, PAX2, PAX6, PCDH7, PCDH8, PCDHA10, PCDHA12, PCDHA2, PCDHA5, PCDHB10, PCDHB3, PCDHB4, PCDHGA12, PCDHGA5, PCDHGB4, PCDHGB5, PCGF6, PCK1, PCLO, PCYOX1L, PDE1B, PDE4C, PDE4D, PDE6B, PDE8B, PDE9A, PDILT, PDK4, PDLIM4, PDS5B, PDZD2, PDZD7, PEG10, PER1, PERM1, PEX11B, PFAS, PFDN2, PFKFB3, PFKL, PFKM, PGAP6, PGGHG, PHACTR4, PHF2, PHF20L1, PHF3, PHKB, PHOSPHO1, PIAS4, PICK1, PIEZO2, PIK3C2A, PIK3C2B, PIK3CA, PIK3R2, PIP4K2C, PIP5K1C, PIPOX, PITPNM1, PITX2, PKD1, PKD2, PKD2L1, PKN2, PKN3, PLA1A, PLA2G4E, PLAAT1, PLAAT4, PLAC8L1, PLCB4, PLCG2, PLCH2, PLCL1, PLD2, PLEC, PLEKHA2, PLEKHA5, PLEKHA6, PLEKHA7, PLEKHD1, PLEKHG1, PLEKHG2, PLEKHG6, PLEKHH1, PLEKHM2, PLG, PLIN1, PLK3, PLOD3, PLPP1, PLPP2, PLPP7, PLXNA1, PLXNB1, PLXNC1, PLXND1, PML, PNPLA6, PNPLA7, POLE, POLRMT, POMGNT2, POMK, POMT1, PON3, POU2AF3, PPIL6, PPIP5K2, PPM1J, PPP1R12B, PPP1R12C, PPP1R13L, PPP1R14C, PPP1R16A, PPP1R26, PPP1R3D, PPP2R2D, PPP6R2, PRDM10, PRDM14, PRDM15, PRDM2, PREPL, PRICKLE2, PRKAG2, PRKAR1B, PRKCD, PRKD1, PRKG1, PRKN, PROB1, PROM2, PROSER1, PRP4K, PRPH, PRPS1L1, PRR30, PRRC2B, PRRC2C, PRSS16, PRSS36, PRSS55, PRUNE1, PRX, PSMC4, PSME4, PTCH1, PTCHD3, PTCHD4, PTDSS1, PTGFRN, PTPN18, PTPN2, PTPN3, PTPN7, PTPRE, PTPRG, PTPRH, PTPRK, PTPRM, PTPRN2, PTPRS, PTPRZ1, PTX3, PURG, PVR, PWWP2A, PWWP2B, PXDN, PXDNL, PYCR2, PYGL, QPRT, R3HDM1, R3HDM2, RAB11FIP1, RAB11FIP4, RAB26, RAB36, RAB39A, RABGAP1L, RABL3, RABL6, RAD50, RAD54B, RADIL, RAET1E, RAG2, RALBP1, RANBP10, RANBP2, RANGAP1, RAPGEF6, RAPH1, RARG, RASAL3, RASGEF1A, RASGRF1, RASL10B, RAVER2, RAX, RBCK1, RBFOX3, RBKS, RBL2, RBM27, RBM43, RC3H1, REC8, RECQL4, RECQL5, RELN, REP15, REPIN1, RESF1, REV1, REXO1, RFTN2, RFX4, RFX5, RFX7, RGS12, RGS20, RGS22, RGS3, RGS6, RHOV, RIN2, RIOK1, RIPOR1, RIT1, RMDN3, RMP64, RNF11, RNF111, RNF123, RNF175, RNF20, RNF212, RNF213, RNF40, RNF43, ROBO1, ROBO2, ROBO4, ROM1, RORC, RPGRIP1L, RPL10L, RPL11, RPL13A, RPRM, RPS6KA1, RSAD1, RSPH6A, RTKN2, RTN1, RTN4, RUNX2, RUSF1, RXYLT1, RYR1, RYR2, S1PR2, SACK1A, SACK1B, SACM1L, SACS, SAFB, SAG, SALL2, SAMD9L, SART1, SASH1, SASS6, SBF1, SBNO2, SCAP, SCARF1, SCN11A, SCN1A, SCN1B, SCN2B, SCN3A, SCN9A, SCUBE2, SDCBP, SDK1, SEC14L1, SEC14L2, SEC24B, SEC24D, SEC31A, SEL1L3, SELE, SEMA3A, SEMA3C, SEMA4G, SEMG1, SENP3, SENP7, SERINC2, SERINC3, SERPINB7, SESN1, SESN3, SETD5, SF1, SFI1, SFPQ, SFRP1, SFRP5, SGCZ, SGMS2, SGSM1, SH2B3, SH2D4B, SH3BP4, SH3PXD2B, SH3TC2, SHANK1, SHFL, SHISA3, SHISA6, SHISAL2A, SI, SIAE, SIDT1, SIDT2, SIM2, SIPA1L1, SIRT6, SIX2, SKIC8, SKIDA1, SKOR2, SLC12A7, SLC12A8, SLC12A9, SLC16A7, SLC1A3, SLC22A13, SLC22A17, SLC22A6, SLC23A2, SLC25A24, SLC25A27, SLC28A2, SLC29A2, SLC2A12, SLC2A8, SLC32A1, SLC34A2, SLC35C1, SLC35D3, SLC35G2, SLC39A3, SLC39A4, SLC3A2, SLC4A10, SLC4A3, SLC4A5, SLC5A9, SLC60A2, SLC6A17, SLC6A2, SLC6A7, SLC6A9, SLC71A1, SLC71A2, SLC7A1, SLC9A1, SLC9A2, SLC9C2, SLCO6A1, SLFN11, SLIT1, SLITRK1, SLITRK5, SLTM, SLX4, SLX4IP, SMARCA4, SMC1B, SMC2, SMC4, SMG1, SMG7, SMOC2, SMTN, SMYD1, SNAI2, SNAPC4, SNED1, SNRPD3, SNTG1, SNX17, SNX19, SNX20, SNX21, SNX25, SNX6, SOBP, SOD3, SON, SORBS1, SORBS2, SORBS3, SORCS3, SOX1, SOX10, SOX11, SOX5, SOX7, SP2, SP5, SP7, SPACA6, SPAG16, SPAG9, SPATA1, SPATA16, SPATA20, SPATA21, SPATA31H1, SPATA6L, SPEF2, SPEG, SPEN, SPIDR, SPINK5, SPIRE1, SPMIP4, SPN, SPOCD1, SPRED1, SPTA1, SPTAN1, SPTB, SPTBN1, SPTBN4, SPTLC3, SQOR, SRCAP, SRCIN1, SREK1IP1, SRMS, SRP19, SRP68, SRPRA, SRRT, SRSF5, SSB, SSC5D, SSH1, ST6GAL2, ST6GALNAC5, ST8SIA6, STARD3, STARD3NL, STEAP3, STK25, STK32C, STMND1, STOX1, STRN, STUB1, STUM, STX18, SUCLG2, SUSD1, SVEP1, SVIL, SYCE1, SYCE1L, SYCP1, SYNE1, SYNE2, SYNGR1, SYNJ2, SYNPO, SYNPO2L, SYT13, SYT15, SZT2, TAAR6, TACC1, TACC2, TACR3, TAF15, TAF1B, TAF1L, TAF2, TAF3, TAF5L, TAFA1, TAOK2, TARM1, TAS1R3, TAS2R1, TAS2R40, TBC1D10A, TBC1D12, TBC1D16, TBC1D26, TBC1D9B, TBCK, TBL2, TBL3, TBX18, TBX21, TBX3, TBXAS1, TBXT, TCERG1, TCF20, TCF3, TCHHL1, TCHP, TDRD15, TDRD6, TDRD9, TEAD2, TEAD3, TECTA, TENM2, TENM3, TENM4, TENT4A, TENT5B, TENT5C, TEP1, TESMIN, TET1, TET3, TFAP2D, TFAP2E, TFEC, TFR2, TFRC, TG, TGFBRAP1, TGM2, THAP5, THNSL2, THRAP3, THSD7A, TICRR, TIFAB, TIGAR, TINAG, TLE3, TLL2, TLR3, TMCC3, TMED7, TMEM102, TMEM131, TMEM132E, TMEM169, TMEM181, TMEM184A, TMEM190, TMEM198, TMEM200C, TMEM259, TMEM26, TMEM33, TMEM44, TMEM65, TMEM79, TMEM91, TMEM94, TMEM97, TMPRSS13, TMX3, TNFAIP1, TNFRSF11B, TNFRSF18, TNFRSF25, TNIP1, TNKS2, TNPO1, TNPO2, TNR, TNRC18, TNRC6C, TOGARAM1, TOP3A, TOPAZ1, TOPORS, TOX3, TP53, TP53BP1, TP73, TPCN1, TPO, TPP2, TPTE, TRAF3IP3, TRAF5, TRAK1, TRANK1, TRAP1, TRAPPC10, TRAPPC11, TRAPPC12, TRERF1, TRHDE, TRIM17, TRIM3, TRIM77, TRIM9, TRIO, TRIP12, TRMT1, TRMU, TRPA1, TRPM3, TRPV4, TRRAP, TSC2, TSGA10, TSHZ1, TSHZ3, TSN, TSNAXIP1, TSPAN31, TSPOAP1, TSSK6, TTBK1, TTC13, TTC3, TTK, TTL, TTLL11, TTLL3, TTN, TTYH1, TUBGCP2, TUBGCP6, TUT7, TXNDC11, TYMP, TYRO3, TYW2, U2AF1L4, UBA2, UBE2G1, UBE2K, UBE4B, UBN2, UBR3, UBR5, UCN3, UFL1, UGT1A9, UGT2B28, UHMK1, ULK2, UMODL1, UNC13A, UNC13C, UNC45B, UNC5A, UNC80, UPF3A, UQCC2, URB2, UROC1, USB1, USP14, USP19, USP20, USP28, USP32, USP34, USP35, USP54, USP6NL, UTP20, VAC14, VASH1, VASN, VCAN, VCP, VDAC3, VDR, VEZF1, VKORC1, VPS13B, VPS13D, VPS28, VPS37D, VPS51, VPS53, VPS54, VSTM2L, VTN, VWA2, VWC2, WASF3, WASHC5, WBP1, WBP2, WDFY4, WDR18, WDR25, WDR55, WDR59, WDR7, WDR81, WDR90, WDR91, WEE1, WFS1, WIPF1, WNK4, WNT3A, WNT4, WNT8A, WNT9A, WT1, XIRP1, XIRP2, XKR4, XPO4, XPO6, YAE1, YEATS2, YJU2B, YME1L1, YY1AP1, ZAP70, ZBED5, ZBTB16, ZBTB18, ZBTB20, ZBTB4, ZBTB45, ZBTB49, ZBTB7C, ZC3H12C, ZC3H12D, ZC3H13, ZC3H18, ZC3H7A, ZCCHC14, ZCRB1, ZEB2, ZFAT, ZFC3H1, ZFHX3, ZFHX4, ZFP36L2, ZFP37, ZFPM2, ZFTRAF1, ZFYVE1, ZFYVE27, ZHX1, ZMPSTE24, ZMYM4, ZNF106, ZNF107, ZNF114, ZNF135, ZNF180, ZNF197, ZNF208, ZNF214, ZNF224, ZNF233, ZNF239, ZNF256, ZNF267, ZNF316, ZNF354C, ZNF384, ZNF398, ZNF416, ZNF425, ZNF426, ZNF43, ZNF462, ZNF467, ZNF469, ZNF488, ZNF497, ZNF503, ZNF512, ZNF516, ZNF517, ZNF521, ZNF524, ZNF532, ZNF534, ZNF536, ZNF540, ZNF541, ZNF561, ZNF570, ZNF571, ZNF579, ZNF613, ZNF628, ZNF638, ZNF653, ZNF665, ZNF681, ZNF687, ZNF692, ZNF695, ZNF701, ZNF71, ZNF730, ZNF735, ZNF746, ZNF750, ZNF766, ZNF777, ZNF780A, ZNF800, ZNF813, ZNF814, ZNF843, ZNF865, ZNF93, ZNRF4, ZP4, ZRANB2, ZSCAN18, ZSCAN2, ZSCAN31, ZZEF1
